Gene lists read by software from the paper's tables and supplementary files (Rummagene). Names were converted to human gene symbols, whatever the organism studied; row order is not kept.

Genes (26): IL22RA2 IL33R CTSS S100A7 ECM1 DPP7 TLR1 IL18R1 CXCL10 TAPBPL LGALSL IL6ST IGFLR1 MMP12 EFNA4 MFNG CD33 CD200R1 DOK2 CLIC4 TNFSF8 ERAP2 IL1R1 ERBB3 SELP IL6R
Column: 41598_2024_Article_79906.nxml-Table_1-Protein

Genes (5): MFNG IL18R1 TLR1 TAPBPL MMP12
Column: 41598_2024_Article_79906.nxml-Table_2-Protein; 41598_2024_79906_MOESM2_ESM.docx-0-Protein; 41598_2024_79906_MOESM2_ESM.docx-1-Protein

Paper: PMC11615279
